Paper: PMC11214950
Gene lists read by software from the paper's tables and supplementary files (Rummagene). Names were converted to human gene symbols, whatever the organism studied; row order is not kept.

Column: 23614Supplementary_tables_and_figures.pdf-0-Upregulated
Genes (15): ARL10 CNTF DSC2 ECT2L GET1-SH3BGR GOLGA6A KLRC4-KLRK1 LAD1 LAPTM5 LIMS3 LOC102723728 MMP7 PRR35 TSPAN18 ZNF117

Column: 23614Supplementary_tables_and_figures.pdf-0-Downregulated
Genes (14): ADORA2A CHRNA7 COMMD3-BMI1 EFHC2 EMID1 IHH INS-IGF2 KCNRG NUTM1 RIMBP3C SDCBP2 STAB1 TRIM72 ZNF660-ZNF197
